Gene lists read by software from the paper's tables and supplementary files (Rummagene). Names were converted to human gene symbols, whatever the organism studied; row order is not kept.

Genes (7): BEST1, CNGB3, NPHP4, PDE6A, PDE6B, PRCD, RPE65
Column: pone.0106610.s003.xlsx-Sheet1-Unnamed_1
Caption: **Table S2**  Primers used to amplify microsatellite markers.(XLSX)  Click here for additional data file

Paper: PMC4157785
